Paper: PMC10950657
Source: Rummagene, which extracts columns of genes from supplementary tables. Genes are given as human symbols even where the study used another organism, and not in the table's order.

Column: main.nxml-Table_6-Sm_CFSn
Genes (10): TBL1XR1 PLAC8 NUCLEOLIN MIEN1 SUPT20H POLR3H POLR3F CKLF CD82 POLR3G

Column: main.nxml-Table_8-CSF
Genes (8): CD82 CKLF POLR3H POLR3G SUPT20H NUCLEOLIN PLAC8 TBL1XR1
